Paper: PMC4358942
Gene lists read by software from the paper's tables and supplementary files (Rummagene). Names were converted to human gene symbols, whatever the organism studied; row order is not kept.

Column: pone.0119857.s001.txt--ENSEMBL
Caption: the identification of 1042 proteins, of which 668 were quantified using MaxQuant (PEP <0.01) (**S1 Table**)  Expression levels of proteins in melphalan-resistant and-sensitive RPMI8226 cells as quantified by SILAC.(TXT)  Click here for additional data file
Genes (966): HDGF EIF2S3 YWHAB TRRAP MDH2 IDH3A SLC25A12 TCOF1 SMCHD1 DAP3 ACADM AIFM1 AGK CCT2 THOC1 RPL15 EXOSC3 COPS4 SACS PRDX6 GSS MDH1 ENO3 MTAP RPN1 ATP5F1B DDX24 STRAP COPS3 MCM6 TBCD SRSF6 MTR HYOU1 MSH2 KCTD12 GSR ECH1 PDHA1 TNPO1 EPRS1 CYC1 MRPL15 CDK1 BUD23 CSE1L SEC61A1 PITRM1 ERO1A NUP133 STT3B NUMA1 CUL3 CHMP2A LMAN1 ACTR1A SEC24A PREB ITPR3 PPP2R2A ASS1 UGGT1 PPA2 ERGIC1 EIF3G NUCB1 GRWD1 GAPDH NONO HNRNPD DNAJB11 LBR POLR2B PHGDH EXOSC2 SLC38A5 EXOSC5 ARHGEF2 DIS3 NLN PPAT PGK1 LARS1 PCNA KHSRP BSG ATP5F1A KCNAB2 CD38 IQGAP2 IPO9 TRIM28 UPF2 SLC25A40 XPO7 ALDH16A1 PRPF4 PPID XRCC5 ASMTL MTREX SUCLG1 PLS1 RPN2 METTL13 FBL WDR1 HNRNPU CLIC2 ILF2 CTSD RRP9 TUFM ANXA4 FH CCT6A PSMA5 LMNA BLVRA ARHGDIB CIAO1 FTL TARS2 NOL6 ARPC2 NRDC HNRNPH3 TARS1 FN1 CAPN1 GALK2 SFPQ STIP1 PSME4 CHID1 ANXA7 FARSB TPI1 SLC25A5 NPEPPS TTLL12 EIF3D RAD50 OLA1 NAA25 ATP1B3 CCT4 FARSA YWHAH RPP30 UQCRC1 VDAC1 PTDSS1 ARCN1 UROD NUDC ITGB7 PUF60 MYH9 AP1M1 TARDBP MCCC1 CPNE3 RPL29 ABHD12 LCP1 AHNAK WARS1 DEK GAR1 FLII ABCC4 YWHAG PTGES3L-AARSD1 PSMC5 GNL3 BST2 TOMM34 NIT1 GOT1 AQR AFG3L2 SMPDL3B SYNCRIP PSMD3 NDUFA10 DNM1L FLNA PARP1 ATP6V1A PRDX4 CARS1 TNPO3 MAN2A1 RPL5 SSB EMC1 NUP160 RBM4 THOC2 HDLBP HSPA9 ARGLU1 EZR TPP2 USP9X NT5DC1 HAT1 GUSB DDX47 SMC4 PSMD6 LDHB OXA1L U2AF1 DNAJA2 ERLEC1 TXNRD1 STAT1 HNRNPUL1 CCAR1 RPS3 SEL1L DARS1 TKFC NSDHL ENO2 TFRC DECR1 FAH PSMD12 MX1 PGP RALY IGF2BP3 HDAC2 SF3B2 MYO1C HSD17B11 CARMIL1 RARS1 G6PD SCARB2 DDRGK1 DDX39A NDRG1 ERP29 COQ9 TPR RPS4X CSNK2A2 PPOX ATP5F1C DCUN1D1 CLTC AHCY POLR2A DHX15 XPO1 C1QBP CUL1 RRP1 NAPRT VIM CRYZ APEH CCT7 HEXA COPS7A GLG1 GMDS CAPZA1 PLOD1 ATIC AP1G1 TPP1 GPI PHLDB1 ACTR3 MESD SPTBN1 LASP1 MTHFD1 SHMT2 DKC1 IFI16 VPS51 EIF3A SCAMP2 PDIA4 RBM39 TBL3 CYB5R1 TMEM214 HNRNPM MBLAC2 MSN CNOT1 NAE1 DLAT PTCD3 TOMM40 TMED7 PRKCSH NACA GMPS USP14 VPS26A PTGES2 BZW2 SMC3 HNRNPA3 NUP210 GGH XPO5 SND1 KNTC1 YWHAZ HNRNPH1 MYG1 SLC25A10 SERBP1 EIF2AK2 PFKM PSMA1 USO1 SAE1 NAXE HSP90AA1 CCAR2 RRBP1 ME2 CLUH ACAT2 SEC23B ANP32E NUBP2 VPS13A CAP1 TECR MCM7 SNRPA1 NAP1L4 CORO1A DDX46 RAD23B HSPD1 MYO1D HERC1 ENO1 CHCHD3 PUS7 SCAMP3 TBL2 HNRNPUL2 EIF5 FAF2 ACTL6A LNPEP NDUFS1 NARS2 LACTB2 SEC24C RFC5 ELAVL1 DARS2 ETFA PRMT5 API5 CBR3 QPRT UAP1 SMARCA5 UQCRC2 PHB2 LTA4H TMPO HSPB1 PRPF8 ACAD9 PPP1CB ERP44 CCDC47 HSD17B10 CTPS1 NCAPG SLC25A4 COPS6 TSFM ATP1A1 ADA IPO7 STOM PPA1 PSAT1 ICAM3 GFM1 CAPZA2 DHX30 PITPNB NAA15 CCT5 RTCB GALM NUP93 DHX38 IPO11 SF3B1 ATP13A1 PRMT1 BIRC6 U2SURP EIF3I PLA2G4A TOMM70 FLAD1 POLD1 HUWE1 SLC25A13 NDUFV1 TPM3 FASN HSD17B12 COPA PSMC3 MTCH2 ARHGAP4 DHX9 ECHS1 POLR1A ABHD10 GSTO1 COPE CAT GFUS ERAP2 HAGH RPL4 LRPPRC SCAMP1 TALDO1 TCERG1 PABPC4 PSMD11 ETF1 PSMD5 IARS2 NUP205 RFC2 EWSR1 PLOD3 ENOPH1 HACD3 SKIC8 MOGS RPL6 SF3A1 EEF1D RPA2 DNAJB1 HCFC1 FLOT2 MPST MSH6 ANXA2 PUS1 COASY COPB2 SUMF2 PHB1 SRRT PDIA2 MRPL38 RPS6 NAPG AHSA1 RTRAF GNB1 RPL3 ACIN1 USP5 CPSF1 CS G3BP1 SRP72 SRSF1 PA2G4 PDCD6IP RNPEP VDAC3 SUPT6H CYB5R3 ETFB LMNB1 PFKL RPL13 EIF3F SARS1 ICAM1 EMC2 PDHB COLGALT1 NAPA GART EFHD2 BCAP31 DEPTOR MRPL4 CALU TCP1 CARM1 CCT3 SEC63 QPCTL NUCLEOLIN ACAT1 SAMM50 PPIB ILF3 TXNL1 DDX18 ALDH9A1 EIF3E TUBA4A HNRNPA0 CDK6 SSR1 TRIM25 ACTN4 NCAPD2 CD109 ANP32A SORD CAND1 GNAI2 RBM25 SUPT5H CNOT7 RPS8 TSNAX MACF1 THRAP3 VAPA CLIC4 CAPZB MCM4 GCDH AP3D1 IARS1 MEMO1 NUP155 HNRNPR NNT SLC25A20 EEF1A1 IQGAP1 CAD KPNB1 NARS1 CRYBB1 SH3GLB2 LDHA MTX2 HPDL CSNK2A1 SMC1A NCSTN AGMAT RPL8 CALR AARS2 EIF4A1 LRRC47 PMPCA MYBBP1A SLC3A2 NOP56 MARS1 COPB1 EIF3H CHD4 PAFAH1B1 HIBCH CBR1 NIT2 TYMP DRG1 BRIX1 HNRNPL EIF3L WDR3 AP2M1 PCBP1 RANBP2 BLMH PYCR2 PSME2 WASHC5 P4HB SSRP1 TRA2B PCYOX1L BPNT1 PKN1 NSF SLC25A3 GORASP2 EIF2S1 EFTUD2 PEPD RTN4 CYFIP2 PTBP1 PRKAR2A ACLY PSMD7 UPF1 ESYT1 CANX PNO1 NDUFA9 OGDH COPG1 SFN PFKP GRHPR PKM NUDT5 SON SACM1L SRSF2 HEATR1 WDR43 VCP PIGS HSPA8 RPL19 SNRPA SLC12A9 AK2 VCL PSMA4 PSMA3 GDI2 PCYOX1 TIMM44 CNOT9 PNP ANXA11 ALDOA THOC5 IDH1 PAICS PSMA6 HEXB SARDH SMC2 SNRPB2 MRTO4 PYCR1 PRPF6 GNAS IPO4 WDR77 SDHB SET TLN1 LMAN2 AKR1B1 OTUB1 DPP7 LONP1 EEF2 PES1 CSTF3 NAT10 LUC7L2 CDC37 STAG2 GNPDA1 USP7 NOC2L CORO7-PAM16 USP39 DDX1 CYRIB CNPY3 EIF4A3 ALDOC YBX1 EDC4 GET3 NOP2 THOP1 ACADVL ARHGAP1 NIBAN2 EIF3M DIAPH1 YWHAQ PEF1 SYMPK SUPV3L1 PMPCB PPP6C TRAP1 XRCC6 ACAA2 HSPH1 LETM1 SERPINH1 MYO6 NCLN CORO1C PRPF3 DPM1 PSMD2 NAMPT DNMT1 PAAF1 SFXN1 MCM2 AIMP2 SRSF7 IGF2BP2 RCC1 ALYREF RPS9 ATXN10 MPI UBA2 ECPAS XPOT PAFAH1B3 DDX21 AASDHPPT HNRNPF SUCLG2 ACOT7 HADHA POLR1C HSP90B1 SURF4 RUVBL1 DCPS NAGLU CNDP2 HNRNPDL NAP1L1 IMPDH2 CPD CPNE1 NAGK PSMD13 LAP3 PSMC2 MTX1 IPO5 NASP UGP2 NCBP1 SART3 RRP12 EIF3J EXOSC7 RSL1D1 HSPA4 CPT1A ANXA5 IMMT IFRD2 OCIAD1 RPLP0 DLD NDUFS3 EXOSC4 HNRNPH2 GALK1 NPM1 RNASEH2A NDUFS2 NAA10 PDHX MVP POLR2C RPRD1B SPTAN1 CKB HDHD2 MRPL44 PSMD14 FKBP4 SCARB1 GOT2 VPS35 SEPTIN2 TMX2 UBR4 DDX23 SLC25A11 ACO2 EMC3 MRPS34 GCN1 MATR3 CSTF1 DHX36 PDIA6 HMGB2 YARS1 HM13 KHDRBS1 LRBA SF3A3 STT3A EEF1B2 RAN DYNC1H1 U2AF2 CKAP5 PLEC DNAJA1 TKT FMNL1 LSS RBBP4 YWHAE MRPL19 H1-10 PCK2 MACROD1 DNAJC10 HSD17B4 UBA1 BCAT2 BUB3 APEX1 BPHL DDX5 HADHB PCBP2 ABCE1 RPS3A PELP1 LPCAT1 DHCR7 CSK RO60 GARS1 RNH1 SEC13 SLC1A5 RAB3GAP2 PAFAH1B2 ERAP1 OXCT1 PSME1 TRADD PSMC4 ANP32B MAT2A EIF2B1 PSMC6 PSME3 HSPA5 RPL18 HP1BP3 ASCC3 FUBP1 DDX17 RANGAP1 FEN1 KARS1 MYO5A SKIC3 ADPGK LSP1 PPP2R1A BKGD NPC1 DLST MAP4 MAT2B IDE TMEM43 MCM3 APMAP SLC25A6 METTL1 EIF4G1 VPS13C PNPT1 SART1 SNRNP200 AKR1A1 SRP68 RACK1 MCAM ARL6IP5 MCM5 ECI1 LRRC59 PDIA5 TMX1 PGLS QARS1 SRM KIF5B RRS1 SQOR MMUT RCC2 ASNS IDH2 MCCC2 BLOC1S5 ATP6V1E1 PSMD8 CTBP1 RBM12B DDB1 OPA1 PDXK PDCD11 BDH1 TNPO2 EIF3B CACYBP PSMC1 SF3B3 NIF3L1 ALDH18A1 CCT8 GLOD4 HADH LAMP1 DNAJC3 STOML2 RUSF1 PDIA3 IGF2R MTHFD2 MDN1 UMPS EPHX1 RUVBL2 H1-4 HNRNPAB MLEC PSMA7 NIPSNAP1 EIF5B PGD PFAS HNRNPK ADAR MAPRE1 HIBADH UBR5 AARS1 EIF4A2 PRPF19 PSMD1 TRIP13 SIL1 SEC31A
